Paper: PMC10277893
Source: Rummagene, which extracts columns of genes from supplementary tables. Genes are given as human symbols even where the study used another organism, and not in the table's order.

Column: mmc1.pdf-0-ENSEMBL_gene_ID; mmc1.pdf-0-hgnc_symbol; mmc3.pdf-16-ENSEMBL_gene_ID; mmc3.pdf-16-hgnc_symbol
Genes (21): PKIA, ANKRD52, ZNF791, SDC4, ICAM1, BCL10, ST3GAL4, SLC2A3, SLC6A8, PIR, TMEM171, TGFBR2, TP53INP1, CDC34, CYBRD1, HDAC3, NARF, ANGPTL2, SDCBP, PDSS2, SLC1A1

Column: mmc1.pdf-1-Gene_name; mmc3.pdf-17-Gene_name
Genes (9): CDH5, KDR, FLT1, ICAM1, PECAM1, BCL10, CLDN12, HDAC3, TGFBR2
